Paper: PMC2736581
Gene lists read by software from the paper's tables and supplementary files (Rummagene). Names were converted to human gene symbols, whatever the organism studied; row order is not kept.

Column: pcbi.1000513.s008.xls-Sheet1-Gene_involved_in_CPC_pair_with_column_B
Caption: was negatively correlated (>−0.3) with both the mRNA and the miRNA of the pair (**Table S6**)  CPC pairs linked via a predicted “intermediate” gene.(0.18 MB XLS)  Click here for additional data file
Genes (727): FBXL2, TUBB, TARBP2, PRPF4, RCN2, RFC3, VAV1, CCT3, TFDP2, CREB1, CTPS1, MATR3, WDR18, AURKB, DAB2, EPRS1, VRK1, GEM, GMFB, TAF6, TSN, SRP72, RGS19, PTN, DHX9, TGM2, ADAT1, GPRC5B, RPLP0, PDIA5, P4HA2, XPOT, PLXNA1, UBE2C, COL9A2, NFYA, NTN3, SS18, GPX3, CKAP2, IL2RG, DDX3Y, SERPINA1, OGT, HOXB5, PBK, CHD4, PARVB, RANBP1, TPGS2, PRAF2, ICAM2, HIC2, OCA2, GATM, RPP40, SART3, VAT1, GTPBP1, POLR3K, PRP4K, CENPA, RAB31, PIGF, PDGFC, CDC37, IPO4, MSH2, TRA2B, CLASP2, SUPV3L1, RPS7, TUBGCP2, AGAP2, POLR3D, VASP, CYTH1, AIMP1, TRIP6, PAFAH1B3, MCM5, ABCF2, PRKACA, NFATC4, CSNK2B, RALGAPA1, IPO9, AP4M1, SRPK1, RNF126, STAT6, OSER1, TSPAN6, PSME3, IRF2, LHFPL6, AHI1, SPAG5, PDIA6, RPA1, SIAH1, ARHGAP25, EPB41L3, SEPTIN10, GET1, NASP, XRCC5, PPID, FNDC3A, HDAC2, ARHGEF17, METAP1, CELSR3, RAB4A, LBR, DVL2, BMERB1, FTSJ3, SF3B3, CASP1, PTPRM, PSMD11, UCP2, KIF2C, EIPR1, WEE1, PSMA7, TOMM22, PPP4C, CDCA4, SNRPE, NUP188, SMARCD1, DDX56, ACAT2, ACTR5, RFC5, GMPS, ZBTB5, TIMELESS, PDCD5, MCAM, ORC2, DEK, ELP3, CCT2, UTP14A, CDK13, ITSN1, SLBP, DDX18, CARS1, TXNIP, ABCB6, GFER, MAGOH, PRPS1, MKRN2, U2AF1, RPL15, ATP1B3, SLC75A1, VDAC2, AGRN, B9D1, GRB10, SLC7A1, PER1, H2AX, COL4A2, FJX1, COPS8, EMD, FGR, TMPO, RNF113A, CS, WWP2, ESS2, TSC22D1, AP1M2, RFC1, CENPF, MRGBP, DNAJC8, MCM3, GTPBP4, PPIH, PLEKHA5, ADAM19, EMC1, ABT1, GNA14, NPEPL1, PPM1D, MPDZ, BRD8, SRSF1, MTMR2, PHF3, FBXL7, SMARCE1, GJA1, RNF7, LPAR2, KIF20A, PHGDH, NPEPPS, BUB3, PWP1, TOE1, MKI67, MAPK6, DHX35, SIAH2, CEBPG, ECHDC3, NUP133, COMMD10, PARVA, FERMT2, DDX3X, BATF, RUVBL2, UBA52, PPP2CB, ARIH1, SLC4A3, SCO2, EXOSC2, NUP93, HNRNPA3, CXXC1, MFNG, WSB1, SPRED2, PALM, RHEB, CD7, AFG3L2, SLC29A3, NFIB, BARD1, NRAS, OTUB1, RALB, RGS12, ARL3, ABHD10, CHD1, SUPT20H, SLF2, RBX1, NONO, PCNA, GPI, ADPGK, LRP8, IL2RB, USP14, TFAP2A, PEG3, PTK2, LHX6, ARID3B, UPF3A, MAGEH1, PTPN12, GORASP2, NUP62, CDK2, SUMO2, GRSF1, FNBP1, PRPF31, DAG1, MYL9, BTG2, MTHFD2, VPS33B, DDX1, MRPS18A, ADSL, TRAF5, FEN1, MEF2D, RPL35A, KLF10, POLR1C, RRM1, CRKL, IRF8, SHMT2, TIMM23, UCHL1, TLK2, DCAF8, BIRC5, SF3A1, SNIP1, SEC61A2, CDH3, RPL4, CCN1, NHP2, MCM7, PSMF1, GFUS, NUBP1, CALD1, WDR12, RECQL, MYBL2, EEF1E1, GRWD1, UMPS, PSMD9, ABCG2, PARD3, DDX11, THOC2, RASL11B, SMYD3, ANP32B, DNMT1, SF3A2, DRG1, TIMM44, RPS2, MTCH1, RBMX2, RBBP7, H2AZ1, TCF15, CTSF, ASCC1, NXT1, CCND1, JAK3, RACGAP1, PAIP1, ARMCX2, RABGAP1, CDC5L, SENP2, EED, SEC23B, GGA2, PTPA, BUB1, VRK3, SET, RRM2, HAT1, GRK2, LSM3, EIF4B, NMT2, ST13, CIAPIN1, RAB3IL1, SEC61A1, MRC2, CCP110, STK38L, ENO1, ODC1, TFIP11, RAE1, RPS8, FBLN1, TNKS, UBE2N, CDC16, TSPAN5, SND1, RHOH, ELAVL1, AKAP12, KDM5B, TOP1, BTF3, NUP98, TCP1, OSGEP, ZNF76, ASH2L, TMEM45A, RPL23A, SEPHS1, ANKLE2, RELA, SAV1, HNRNPD, SMARCC1, PLK4, USP11, GCN1, CPSF1, TRIM2, HCLS1, B4GALT5, BAK1, POLD2, MTREX, ANP32E, UBE3A, NFATC2IP, ILF3, RAB13, FXR1, NUP210, PAFAH1B1, CDK7, KPNA6, MED6, SFSWAP, CAMSAP1, ARID5A, SLA, RPS23, MPPE1, PRIM1, TIA1, WDR3, ETV5, CNOT1, DCTN4, PARP1, SMAD1, ITPA, PPP2CA, ALDH7A1, QTRT1, RBPMS, NEK2, CSE1L, KIFBP, COL4A1, NCBP2, TXNRD3, TFDP1, YME1L1, ARID5B, B3GAT1, AAAS, SEC23A, ABCE1, DKC1, YRDC, UBR7, CRTAP, COL1A2, BRD1, ASNS, PCGF2, ACSL3, SNRPA, TDP1, RHBDF1, MPHOSPH6, CD320, SNX1, SRSF3, DHX16, DENND2B, MCM2, MSH6, SUV39H1, ITGA7, UVRAG, HMGCS1, RPS6, CCNF, NAP1L1, EFS, YWHAE, INPP5D, RAI14, POLR2H, TGIF2, RPL38, SEC24A, CHD9, CKS1B, RPL8, PLK2, DNPH1, IMP4, NELFE, U2SURP, GART, PCK2, FARP1, EIF2S1, POLE2, WBP11, CLNS1A, SLC35F6, ZNF148, ITGB3BP, KPNA1, LAMB1, SNRPC, BUB1B, GSK3A, CKS2, ADGRF5, CTDP1, MRPL28, DAXX, SAP130, TTI1, STIP1, OGA, EIF2B1, PABPN1, COX11, CDC27, TPX2, HDAC1, IARS1, ME1, EHD1, UBAP2, DHX15, DAPK3, JAG1, NUDC, PEG10, CLPP, MAGED1, SPARC, PRKD2, CSTF3, ERAL1, KIFAP3, ATP2B2, S100A6, DNAJC2, PES1, XPO1, MYO10, ARHGEF1, EHD2, HPS4, MAP3K14, CDC45, EXO1, HNRNPUL1, KLHDC3, FUS, SAP30, JARID2, FBXW11, POLD1, ENO2, SFPQ, ZNF335, CBX1, CDK4, NRCAM, ARHGAP19, TYMS, CALR, MAPK8IP1, EIF2B5, TIMM17A, IRF4, MAPK7, SSX2IP, MED25, GPN1, NUP37, USP7, YES1, HDGFL3, USP1, CDC42EP4, HNRNPDL, TEX10, HSPA4, PRPS2, TMEM39A, NDN, ABCC1, ASXL1, PPP2R5B, CDH2, NMT1, PPP2R5D, SPRY4, FLRT2, NCF4, PTBP1, RPS3, SH3BP1, TPM4, ADGRL1, POLD4, SLC7A5, CHRNE, DLGAP5, LMNB1, DCLRE1B, UBE2L3, ACIN1, PKNOX2, CTNNBL1, GTF2F1, WNT6, PDCD11, TPD52L1, POFUT1, ETF1, EIF4E2, KHDRBS1, KPNA2, PSMA6, TIMM17B, ZFPL1, ING1, IL4R, TRIM28, RCE1, LIG1, TNPO2, NUP153, SF3A3, PJA1, KIF5C, RPL36AL, GAR1, MECP2, CCT5, DDX39A, RPL13, ACAP1, PRKRA, NUP107, SNRPB, ATXN10, SSBP1, POLR2C, C1QL1, RPS4X, IQGAP1, GLT8D1, UBN1, RNPS1, HUS1, DEF6, SENP3, PPP2R3A, CSNK1D, H2AZ2, DPP3, AATF, RIMS2, RBL2, TCEA1, DAPP1, KPNB1, NUP205, IMPDH2, TK1, GMIP, DDX27, PYCR1, FXYD5, MCM6, SPART, APBA2, POLR2F, RIOX1, YWHAQ, HMMR, COIL, LSM4, SLC10A3, ZNF532, EFHD1, SMARCD2, BBS1, SNRPD1, ENTREP1, APRT, UCK2, SYNCRIP, DHX38, MELK, AXL, ANAPC5, CSTF1, MRPL11, SRC, CCNA2, POLR2D, RANBP3, RUVBL1, KLHL20, PDCD4, DDX28, IMPA2, PPRC1, HSF2BP, NOL3, ATIC, STK39, DPF2, NPTX2, ST3GAL5, TERF1, PRPF19, HPS1, HSPA8, SF3B4, CD34, ASF1B, PLK1, RGL1, TBC1D12, PHF20, BTG1, NFKBIL1, SHMT1, PFDN2

Column: pcbi.1000513.s008.xls-Sheet1-Putative_Intermediate_gene_negatively_correlated_with_gene_in_row_A_and_miRNA_in_row_B
Caption: was negatively correlated (>−0.3) with both the mRNA and the miRNA of the pair (**Table S6**)  CPC pairs linked via a predicted “intermediate” gene.(0.18 MB XLS)  Click here for additional data file
Genes (193): CTSB, TRIM26, ACTR1B, IL2RG, ACVR1, ARHGEF6, RPS6, SDC4, NISCH, FBXO11, EEF1B2, MGLL, SDC1, TPR, ARAF, BTG1, PEA15, NFATC3, CAB39, GRK2, CCND2, SLC22A5, PGK1, MAP2K4, SDF2, AGAP2, NFAT5, ESYT1, DEGS1, SPARCL1, TSC22D4, ARHGEF12, ERP44, SACM1L, ABCD1, BLTP2, CORO1A, TKT, BAIAP2, MGAT1, NDRG1, CD9, RER1, SAP18, TNFAIP2, POLDIP2, SART1, NR3C1, MYCBP2, GOT2, RAB6A, ELOA, UCP2, TOMM22, RORC, SNRNP70, NOP56, FKBP2, EFNB2, STK25, APBA2, PDCD4, TCF4, CDC37, PEX7, ACTR2, IDUA, GRPR, RAC1, LTBR, RAMP2, SPOP, CST3, ITPRID2, ZC4H2, PTPN18, CRELD1, RPL21, EMC7, CDK2AP2, PLAAT3, PYGB, AP2A2, CD48, FHL1, MSN, CLU, NDUFS5, LTB, PSMB10, ARL6IP5, NDUFC2, NBR1, MPPE1, RIOK3, ARMCX3, BNIP3, GUK1, UBL3, WDR1, TXNIP, CAP1, RNF11, UBE2M, SEC62, RNASE1, IL10RA, WNT2, SLC25A5, BTG2, GLUL, TCEAL1, VAMP8, CALD1, SP3, GPX3, S100A9, FAM32A, PDHA1, BLCAP, CDKN1A, PLCL2, RNF14, AIP, KDR, MYD88, LHFPL6, GRK6, ALDH6A1, SNX19, TECPR2, TPD52, STX7, ZFP36L2, MYL9, PSMA5, MAPRE3, CLTC, M6PR, DCAF8, CYP1B1, SDCBP, LCP1, ACP2, ADRB2, STOM, DELE1, MYH9, ATP1B1, PPP1CA, TUSC2, RPL27, ITSN2, ZMYND11, PRNP, TNFAIP1, ACP5, HCLS1, LASP1, PTPRM, TMPRSS2, FAM3C, GOLGA1, PAPSS1, KATNIP, LUM, SLA, PPP2R3A, IGFBP4, NFIB, GPC1, CDC42EP1, THBS1, LRRFIP1, ARHGDIB, GNAQ, SMARCC2, DNAJB9, DUSP6, SLC35A1, GBF1, KRT18, RNF103, FZD6, SKIC2, GGT5, RPL27A, RHOA, USP10, MAOA, APEH, PHF3, EPS8

Column: pcbi.1000513.s006.xls-Sheet1-High_scoring_CNC_pairs
Caption: coefficients below −0.4 in both species (there were 144 such pairs in our dataset: **Table S4**)  High scoring CNC pairs.(0.12 MB XLS)  Click here for additional data file
Genes (120): PLEK, PPM1B, MLYCD, PAFAH1B1, TRIM2, NCALD, PSMC4, NFYC, MECP2, BACE1, PPP2CA, PRSS23, VAV3, PLD2, SLC25A4, RGS10, FBXW2, CAVIN1, TGFBRAP1, IRF4, SSH3, F3, LRRFIP1, SEL1L, NMT1, BICD2, CNOT7, ARID3B, AP5Z1, ELF3, HLA-DOA, FHL1, HSPA8, CSE1L, SIGIRR, APOD, CTDSP1, ABCA1, ITGB7, FAM8A1, ADCY6, TOM1L2, ABCB9, BATF, NDRG1, NFATC1, HCLS1, IQGAP1, OLFM1, LYPLA2, PTPRE, AMFR, USP33, FLT1, EDEM1, SLC4A4, PLLP, UBL3, CLU, MCL1, MET, TIMM17B, PTPN18, GFER, HIPK1, HSD17B4, CIB2, SESN1, PLCL2, GFUS, PPP1R3C, PARP3, EIF2S3, IKBKG, BCL6, CSF1, MAPK14, IGF1, ABCD1, HMGCL, HSPA1B, RPP21, NR3C1, IDE, TIA1, SRI, ADD3, RELA, TAPBPL, IRF2, SLC35E1, RAB11FIP2, RPIA, UBE2A, DNAJB9, PIK3R1, RAC1, NFIB, CPD, MYH9, ACTR2, ATXN1, SCAMP1, CTSO, EPS8, HLF, UBN1, C1QB, SPARCL1, FAM50A, LCP1, HACL2, ESRRA, SCAMP2, SEMA6A, GUCY1A1, EZH1, RNF141, SEPTIN8, TNC
